Gene lists read by software from the paper's tables and supplementary files (Rummagene). Names were converted to human gene symbols, whatever the organism studied; row order is not kept.

Genes (653): NPPA, SIGMAR1, ETFDH, DCAF8, LRIF1, PFKM, SLC25A4, POMK, MYL11, KBTBD13, FASTKD2, SLC52A2, PHYH, JUP, NEFH, MFN2, LAMA4, STAC3, DAG1, GFPT1, MYH7, TOP3A, SURF1, TMPO, ATXN3, SPTLC2, RTN2, FXR1, RYR2, GNB4, SUCLA2, ADPRS, SCN4A, BSCL2, PUS1, ACADVL, ETFB, ITPR1, LAMB2, ANXA11, UBAP1, BICD2, PRX, MYL2, PYROXD1, PSEN1, COQ8A, ECEL1, MYO18B, VWA1, SPTLC1, DPM3, LRP12, COL6A1, MCM3AP, NEFL, SNX14, KCNJ18, MYBPC1, ALG2, KIF1B, ZFYVE27, PITRM1, HNRNPA1, DGUOK, DMD, RBM7, GDAP2, MAPT, TARDBP, SQSTM1, WWOX, DDHD1, NDRG1, ABCC9, SGCD, KIDINS220, ELP1, SLC52A3, TECRL, GATAD1, ANO5, PPP2R2B, NGF, SPG7, ANK2, CHRNB1, CAPN1, PRDM16, ENDOG, TNNT3, CACNA1G, DUX4, ALS2, MYBPC3, DNAJB4, LITAF, KLHL9, EXOSC8, TGFB3, NEB, POLG, DDHD2, ATXN2, NMNAT2, ATP13A2, PNPLA6, TOR1AIP1, MME, AP4E1, MLIP, SMPD4, RUBCN, RNF216, MRPS25, ASAH1, RRM2B, MYH8, SCN3B, SAMD9L, ZBTB42, DGAT2, TDP1, CACNA1S, FHOD3, AP4S1, COQ2, EMD, VPS41, RAB7A, KIF1C, AP5Z1, EEF2, OPA1, PPCS, MEGF10, PRUNE1, DOK7, TTPA, ATG7, TIA1, KCNC3, CCDC88C, COL6A3, RAF1, JPH2, CACNB2, AKAP9, SPEG, CALR3, C19orf12, PABPN1, HSPB3, MARS2, GIPC1, SH3TC2, SUCLG1, SORD, RYR3, SLC33A1, LIMS2, CAVIN1, PNKP, EGR2, DNM2, HOXD10, VAMP1, TPM3, MACF1, PEX7, ADCY6, ALG14, MYOZ2, POLG2, SPTBN4, SLC25A46, TTN, CAV3, UBA1, COX15, KLHL40, MTMR2, FIG4, SPG21, MYO9A, POMT1, TK2, FBXO38, GJB3, C9orf72, TMEM168, CADM3, SNTA1, ACAD9, ZFYVE26, CACNA1H, COQ5, GFER, APOO, RETREG1, MYL4, CNTN1, PYGM, RAPSN, PRKAG2, POMGNT2, FUS, FXN, GPD1L, DHTKD1, POMGNT1, CACNA1C, TRIM63, CACNA1A, LAS1L, COL13A1, DST, DPM2, HEXB, TTR, COQ4, MB, WDR73, PDYN, MYOT, CHCHD10, MPV17, SLC25A20, HARS1, TYMP, ISCU, TNNC2, TFG, ADGRG6, KLC2, SEPTIN9, COX6A1, DSG2, SLC25A26, CSRP3, LRP10, ACTC1, SCN2B, SPAST, CRPPA, CHMP2B, SGCB, WNK1, KIF26B, AP4M1, CHKB, SLC18A3, FLNA, FAM111B, ATL3, TCAP, LAMA5, RNF220, SBF2, RFC1, KARS1, CHRNG, ENO3, AR, CPT2, RBCK1, MTRFR, HACD1, MRPL44, B4GALNT1, PNPLA2, CWF19L1, DSC2, GBE1, TOR1A, COL25A1, MET, TECPR2, YARS1, HINT1, KCNH2, HNRNPDL, TRPV4, PIP5K1C, REEP2, ORAI1, SDHA, FLVCR1, CHD8, DNA2, MYO9B, TMEM65, KCNQ1, TRDN, PIGK, PCNA, MSTO1, TNNC1, CLTCL1, PMP2, FKTN, RPL3L, OPTN, ERLIN1, COL6A2, ERBB4, ENTPD1, MUSK, LPIN1, TDP2, DPM1, ATXN7, WASHC5, CASQ2, PSAT1, TNNI2, LMOD3, B4GAT1, KCNE2, DMPK, KCNE3, PLP1, ELOVL5, FLAD1, NHERF1, TSFM, ATXN1, UBQLN2, ATP7A, CCT5, INF2, GAN, ATG5, MYOD1, DNMT1, GJC2, POGLUT1, RYR1, ATL1, FBXL4, SPG11, NSUN3, MYH6, TRIM2, CAPN3, MYH2, FGD4, GBF1, SMCHD1, REEP1, MTO1, CLN3, NUP88, ERBB3, COX16, MORC2, GOSR2, CHRNE, PLEKHG5, SNAP25, CHAT, KCNA5, COX6A2, DNAJB6, COQ6, HNRNPA2B1, ATM, TMEM43, TMEM126B, ALPK3, CALM2, SCN11A, HRAS, PNPLA8, NT5C2, EXOSC3, IGHMBP2, GMPPB, MICU1, TRAPPC11, TNNI3, LMOD2, DOLK, LAMP2, FBLN5, COL12A1, FGF14, GNE, CAVIN4, SYT2, NIPA1, SBF1, CTNNA3, SPTBN2, APTX, SVIL, CHRNA1, EYA4, HSPG2, MSTN, KIF20A, KIF21A, TBP, SGCG, ATP1A1, MIB1, SCO2, SIL1, GLDN, KCNJ2, NUP155, TBK1, DYNC1H1, CALM1, ADSS1, NKX6-2, ITGA7, PTRH2, ZFHX2, FARS2, PDK3, ATP1A2, STUB1, CHP1, MRE11, CACNB4, CNBP, POPDC1, VRK1, B3GALNT2, NOTCH2NLC, PRPH, MAG, TRIP4, PRDM12, INPP5K, MYLK2, TPM2, VCL, GLE1, JAG1, ACTN2, AGL, KIF5A, GRM1, TNNT1, POPDC3, MYL3, KCNJ5, NARS1, PRPS1, SGCE, RXYLT1, TUBB3, CCDC78, PHOX2A, BEAN1, STIM1, MPDU1, SCN4B, SLC5A7, SGCA, IBA57, DTNA, FDX2, TPM1, UNC45B, TGM6, GJA5, ACVR1, GYG1, LMNA, MYMK, GJB1, CNTNAP1, ATXN10, COLQ, EXOSC9, PGAM2, PLEC, CRYAB, HCN4, L1CAM, TNNT2, TIMM22, LARGE1, MYH14, FKRP, DCTN1, LDHA, COQ7, VAPB, NEXN, SLC25A42, TPP1, MYL1, AGRN, LRSAM1, ARHGEF10, NDUFAF1, VPS13D, DYSF, LDB3, FAT2, HSPD1, DSP, PAX7, COQ9, PLN, MATR3, TRIM54, BIN1, ERLIN2, CHRND, WARS1, RBM20, SYNE1, KCND3, PUM1, MTPAP, GARS1, HSPB8, AHNAK2, COA7, GOLGA2, PSEN2, RNASEH1, PIEZO2, THG1L, BAG3, MAP3K20, CFL2, TTBK2, AARS2, CASQ1, XRCC1, KCNA1, AARS1, NAGLU, SETX, ACTA1, PRKCG, LRP4, ANKRD1, SCN9A, ALG13, JAG2, KLHL41, SLC9A1, MRPL3, YARS2, SYT14, ARL6IP1, SCYL1, PMP22, MYPN, TWNK, TRPC3, ANG, PFN1, ILK, UCHL1, VMA21, SPTAN1, ITPR3, ANO10, SLC1A3, TRIM32, FHL1, CPT1C, NEK9, SYNE2, VCP, COX20, TOMM70, SGPL1, KY, DNAJB2, LAMA2, TMEM240, CFAP276, SELENON, LIG3, BAG5, ASCC1, MYH3, SLC12A6, IFRD1, GYS1, HACE1, RILPL1, CDH2, NEK1, CLCN1, AP4B1, SACS, SLC22A5, GBA2, FLNC, AIFM1, TNPO3, UBA5, SMPX, PLD3, SMN1, UNC13A, SLC25A1, FA2H, MGME1, GRID2, ALDH18A1, RPH3A, PLIN4, GDAP1, KCNE1, AFG3L2, ELOVL4, KIF1A, NTRK1, MPZ, HK1, ATP2A1, ABHD5, MCOLN1, POMT2, PREPL, ETFA, PGM1, SLC16A1, PGK1, NOP56, POLR3B, CYP2U1, CYP7B1, DES, GAA, MTM1, SCN5A, AMPD2, GGPS1, CALM3, CTDP1, PHKA1, SOD1, VPS37A, PKP2, TUBA4A, SCN1B, VWA3B, SPART, ALDH3A2, DPAGT1, HSPB1
Column: 41526_2024_434_MOESM8_ESM.xlsx-Supplementary_Data_7-Supplementary_Data_7_Knowledge_Based_Gene_Set_Analysis_-_GeneTable_of_Neuromuscular_Disorder

Paper: PMC11452717
